Source: Rummagene, which extracts columns of genes from supplementary tables. Genes are given as human symbols even where the study used another organism, and not in the table's order.

Genes (170): ABCA2, ABCB9, ACP2, ACP5, AGA, AP1B1, AP1G1, AP1M1, AP1S1, AP1S2, AP3B1, AP3B2, AP3D1, AP3M1, AP3M2, AP3S1, AP3S2, AP4B1, AP4E1, AP4M1, AP4S1, ARF1, ARL8B, ARSA, ARSB, ASAH1, ATP13A2, ATP6AP1, ATP6V0A1, ATP6V0B, ATP6V0C, ATP6V0D1, ATP6V1H, BLOC1S1, BLOC1S2, BORCS6, BTK, CBL, CD164, CD300A, CD63, CD68, CD84, CLN3, CLN5, CLTC, CLU, CPLX2, CTNS, CTSA, CTSB, CTSC, CTSD, CTSF, CTSH, CTSO, CTSS, CTSZ, DEF8, DNASE2, FER, FERRY3, FLCN, FTH1, FTL, FUCA1, GAA, GAB2, GALC, GALNS, GATA2, GBA1, GCC2, GGA1, GGA2, GGA3, GLA, GLB1, GM2A, GNPTAB, GNPTG, GNS, GUSB, HDAC6, HEXA, HEXB, HGS, HMOX1, HPS6, HSPA8, IDS, IDUA, IGF2R, IL13RA2, KIF1B, KIT, KXD1, LAMP1, LAMP2, LAMTOR1, LAPTM4A, LAPTM4B, LAPTM5, LAT, LAT2, LGALS9, LGMN, LIPA, LYN, M6PR, MAN2B1, MAP1LC3A, MAP6, MILR1, MT3, MYH9, NAGA, NAGLU, NAGPA, NCOA4, NDEL1, NEDD4, NEU1, NPC1, NPC2, PDPK1, PIK3C3, PIK3CG, PIP4K2B, PIP4P1, PLA2G15, PLEKHM1, PLEKHM2, PPT1, PPT2, PSAP, PTGDS, RAB34, RAB3A, RAB7A, RAC2, S100A13, SCARB2, SGSH, SLC11A2, SLC17A5, SMPD1, SNAP23, SNAPIN, SNX4, SORL1, SORT1, SPAG9, SPHK2, SQSTM1, STXBP1, STXBP2, SUMF1, SYK, SYTL4, TCIRG1, TFEB, TMEM106B, TPP1, TSLIG3A, VAMP7, VAMP8, VPS33B, VPS4A, ZFYVE16
Column: medi-103-e36960-s001.docx-0-Gene

Genes (145): ABCA2, ACP2, ACP5, ADGRE2, AGA, AP1B1, AP1G1, AP1M1, AP1S1, AP1S2, AP1S3, AP3B2, AP3D1, AP3M1, AP3M2, AP3S1, AP3S2, AP4B1, AP4E1, AP4M1, AP4S1, ARSA, ATP6AP1, ATP6V0A1, ATP6V0B, ATP6V0D1, ATP6V0D2, ATP6V1H, BLK, BLOC1S1, BLOC1S2, BORCS5, BORCS6, BTK, CBL, CD164, CD300A, CD63, CD84, CHGA, CLN3, CLTB, CLTC, CLTCL1, CLU, CPLX2, CTNS, CTSA, CTSB, CTSC, CTSD, CTSF, CTSK, CTSL, CTSS, CTSW, CTSZ, DEF8, DNASE2, ENTPD4, FER, FES, FGR, FTH1, FTL, FUCA1, GAA, GAB2, GALNS, GATA2, GBA1, GCC2, GGA1, GGA2, GLA, GLB1, GNPTAB, GNPTG, GNS, GUSB, HDAC6, HEXA, HEXB, HGS, HGSNAT, HMOX1, HPS6, IL13RA2, IL4R, KIF1B, KXD1, LAMP3, LAPTM4A, LAPTM5, LAT2, LGALS9, LGMN, LYN, MAN2B1, MANBA, MAP1LC3A, MCOLN1, MILR1, MYH9, NAGA, NAGLU, NCOA4, NEU1, NPC2, PDPK1, PIK3C3, PIK3CG, PIP4K2A, PIP4K2B, PIP4P1, PLA2G15, PPT1, PPT2, PSAP, PTGDS, RAB34, RAB3A, RAC2, RUBCNL, S100A13, SCARB2, SGSH, SLC11A1, SLC11A2, SMPD1, SNAP23, SNAPIN, SNX16, SNX4, SORL1, SPAG9, SQSTM1, STXBP1, STXBP2, SUMF1, SYK, SYTL4, TCIRG1, TFEB, TPP1
Column: medi-103-e36960-s002.docx-0-ID

Paper: PMC10860935
